Paper: PMC8589158
Gene lists read by software from the paper's tables and supplementary files (Rummagene). Names were converted to human gene symbols, whatever the organism studied; row order is not kept.

Column: pone.0259534.s001.xlsx-Table_2-Genes
Caption: and demographic features corresponding to the final dataset are summarized in Table 1 in **S1 File**  The file contains additional information about the dataset, comparison studies and results pertaining to various risk stratification models.(XLSX)  Click here for additional data file
Genes (165): TNFSF10, ANKH, GADD45A, DFFA, EREG, DCN, CDK2, IFITM3, TSPO, PPP3R1, KRT18, PPT1, CDKN1A, IL1A, ENO2, BIRC3, ATF3, VDAC2, BCL2, TIMP1, XIAP, BCL2L1, TGFB2, CD2, SAT1, TGFBR3, DNM1L, IRF1, DDIT3, RHOB, CCND1, CASP7, BGN, SOD2, BID, PSEN2, DNAJA1, DPYD, TOP2A, TNFRSF12A, MCL1, CFLAR, SC5D, SOD1, RELA, TIMP3, IER3, PAK1, IL6, NEFH, RNASEL, CTNNB1, CDKN1B, PSEN1, FASLG, ROCK1, MGMT, BCL2L10, APP, CD38, ERBB2, DIABLO, CASP1, ISG20, PLAT, CLU, BCAP31, HSPB1, HGF, BBC3, CD44, CCNA1, CDC25B, DNAJC3, MMP2, ETF1, PRF1, IL18, BIK, GPX4, PLPPR4, BAD, BAX, JUN, BRCA1, F2, HMGB2, LGALS3, AVPR1A, CASP2, NEDD9, SPTAN1, GCH1, LUM, CREBBP, FEZ1, IFNGR1, CYLD, PEA15, BTG2, GSR, GSN, PDCD4, IGF2R, SQSTM1, FDXR, CD69, SATB1, EMP1, BAK1, BMF, ERBB3, BCL2L11, TAP1, F2R, GUCY2D, PDGFRB, CTH, CASP6, ADD1, BCL10, PLCB2, EGR3, DAP, WEE1, BCL2L2, MADD, RHOT2, CD14, TXNIP, CASP4, PTK2, LEF1, HMOX1, GSTM1, EBP, RARA, TNF, ANXA1, TIMP2, PMAIP1, SLC20A1, GNA15, FAS, DAP3, IFNB1, GADD45B, BTG3, IGFBP6, GPX1, BNIP3L, BMP2, GPX3, CAV1, AIFM3, H1-0, CASP9, RETSAT, PPP2R5B, CASP8, CASP3, LMNA, CCND2, SMAD7, IL1B

Column: pone.0259534.s001.xlsx-Table_3-Unnamed_1
Genes (9): PSEN1, BNIP3L, GPX4, TIMP3, TGFBR3, LEF1, ANXA1, CLU, TNFRSF12A

Column: pone.0259534.s001.xlsx-Table_4-Unnamed_3
Genes (14): SLPI, SFRP2, SDC4, SDC1, GDF15, FMO1, MUC1, DHRS3, FOXE1, FOXF1, ALOX5, VHL, KLK10, UHRF1
